Paper: PMC12192223
Gene lists read by software from the paper's tables and supplementary files (Rummagene). Names were converted to human gene symbols, whatever the organism studied; row order is not kept.

Column: genes-16-00624.nxml-Table_2-Panel_Genes
Genes (128): ABAT, ABCA2, ADAM22, AFG3L2, AIMP1, ALDH7A1, ALG13, AMACR, AMT, ANKRD11, AP3B2, AP4B1, AP4E1, AP4M1, AP4S1, ARHGEF9, ARID1B, ARSA, ASAH1, ASPA, ATP13A2, BRAT1, BTD, CACNA1A, CACNA1E, CACNA1H, CASR, CC2D1A, CERS1, CHD2, CHRNA4, CLCN2, CLN3, CLN6, CLN8, CNTNAP2, COL4A1, COX15, CPT2, D2HGDH, DARS2, DHFR, DNM1L, DOCK7, DPYD, EARS2, EFHC1, EIF2B1, EIF2B3, EIF2B4, FARS2, FOXG1, FOXRED1, GABRG2, GABRG3, GALC, GAMT, GCH1, GFAP, GFM1, GLB1, GLDC, GNE, GRIA3, GRIN1, GRIN2A, GRIN2B, HESX1, HNRNPU, HTRA1, HYCC1, IQSEC2, KCNMA1, KCNQ2, KCNQ3, KCNQ5, KCNT1, KIF1A, LAMA2, LGI1, LRPPRC, MBD5, MECP2, MED17, MTFMT, MTHFR, NDST1, NOTCH3, NR2E3, NRXN1, PAH, PCDH19, PIGN, PIGO, PLCB1, POLG, POLG2, POLR3A, POLR3B, PPT1, PRRT2, PTS, RELN, RNASEH2B, SCARB2, SCN1A, SCN2A, SCN3A, SCN8A, SCN9A, SERAC1, SLC25A22, SLC46A1, SLC6A19, SMARCA2, SMC1A, SMS, SPTAN1, SUMF1, SUOX, TBC1D24, TMEM43, TPK1, TRAK1, TYRP1, UNC80, VPS13A, ZFYVE26
